Paper: PMC12374860
Gene lists read by software from the paper's tables and supplementary files (Rummagene). Names were converted to human gene symbols, whatever the organism studied; row order is not kept.

Column: 404_2025_Article_8100.nxml-Table_2-Gene
Genes (8): ATP7B, GALC, GJB2, MMACHC, PAH, SLC22A5, SLC26A4, SMN1

Column: 404_2025_Article_8100.nxml-Table_4-Gene
Genes (10): ALPL, DMD, F9, GALC, GJB2, MMACHC, MMUT, PAH, SLC26A4, SMN1

Column: 404_2025_8100_MOESM1_ESM.pdf-0-Gene
Genes (34): ACADM, ACADVL, ASS1, ATP7B, BCKDHA, BCKDHB, CBS, DBT, DLD, ETFA, ETFB, ETFDH, G6PC1, GAA, GBE1, GCDH, IDS, IDUA, IVD, MCEE, MMAA, MMAB, MMACHC, MMADHC, MMUT, MTR, MTRR, NPC1, NPC2, PAH, PTS, SLC22A5, SLC37A4, SMPD1

Column: 404_2025_8100_MOESM1_ESM.pdf-1-SGSH
Genes (37): ACAT1, ADA, AHI1, ALDOB, ALPL, ARSA, ARSB, ASL, BTD, CC2D2A, CEP290, CPS1, DHCR7, DMD, FAH, GALC, GALNS, GALT, GLA, GLB1, GNS, HADH, HEXA, HGSNAT, HLCS, HMGCS2, KCNJ11, MAN2B1, MOCS1, NAGLU, OTC, PEX1, PMM2, SLC25A15, SMN1, TMEM216, TMEM67

Column: 404_2025_8100_MOESM1_ESM.pdf-2-CPLANE1
Genes (34): ABCA12, ALDH3A2, ASPA, CAPN3, CLN3, CLN5, CLN6, COL17A1, COL7A1, DYSF, F9, GPR143, HBB, HPS1, HPS3, LAMA3, LAMB3, LAMC2, LRMDA, MFSD8, MLC1, MTM1, OCA2, PPT1, SGCA, SGCG, SLC24A5, SLC45A2, SPINK5, TCIRG1, TGM1, TPP1, TYR, TYRP1

Column: 404_2025_8100_MOESM1_ESM.pdf-3-FANCA
Genes (27): ABCB11, ABCB4, CEP290, CFTR, CTNS, DNMT3B, EDA, EVC2, FANCC, FANCD2, FANCG, FANCI, GJB2, IL2RG, LRP5, NPHP3, NPHS1, NR0B1, PRF1, SLC26A4, STX11, STXBP2, TJP2, TMEM216, TMEM67, UNC13D, WFS1
